Source: Rummagene, which extracts columns of genes from supplementary tables. Genes are given as human symbols even where the study used another organism, and not in the table's order.

Genes (250): ADA, ADGRG1, AGR2, AIFM1, ALDH3A1, AMN, AREG, ARNT, ARTN, ATP6AP2, AXIN1, BACH1, BAMBI, BANK1, BID, BIRC2, BTC, BTN3A2, CA12, CA14, CALCA, CALR, CAPG, CCL11, CCL13, CCL19, CCL2, CCL20, CCL23, CCL25, CCL28, CCL3, CCL4, CCL7, CCL8, CD244, CD274, CD28, CD40, CD5, CD6, CD83, CD8A, CDCP1, CDSN, CES2, CKAP4, CLEC1A, CLEC4A, CLEC4C, CLEC4D, CLEC4G, CLEC6A, CLEC7A, CLSPN, CNTN2, CNTNAP2, CRH, CSF1, CSNK1D, CST5, CX3CL1, CXADR, CXCL1, CXCL10, CXCL11, CXCL12, CXCL5, CXCL6, CXCL9, DAPP1, DCBLD2, DCTN1, DFFA, DGKZ, DNER, DPP10, DPP6, DSG4, EDAR, EDIL3, EGFL7, EGLN1, EIF4G1, EIF5A, ENAH, ENTPD2, ENTPD6, EPO, ERBIN, FABP9, FAM3B, FCRL3, FCRL6, FES, FGF19, FGF2, FGR, FKBP1B, FOSB, FOXO1, FXYD5, GALNT10, GALNT3, GDNF, GLB1, HAVCR1, HCLS1, HEXIM1, HGF, HNMT, HPGDS, HSD11B1, ICA1, IFNLR1, IL10, IL10RA, IL10RB, IL12B, IL13, IL17A, IL17C, IL18, IL2, IL20RA, IL2RB, IL4, IL5, IL6, IL7, INPPL1, IRAK1, IRAK4, IRF9, ITGA11, ITGA6, ITGB1BP1, ITGB6, ITM2A, JUN, KIR3DL1, KITLG, KLRD1, KPNA1, KRT19, LAG3, LAMP3, LAT2, LHB, LIF, LIFR, LILRB4, LRP1, LTA, LTA4H, LY75, MAEA, MAGED1, MAP4K5, MASP1, MAX, METAP1, MGMT, MILR1, MMP10, MVK, NBN, NCF2, NCR1, NF2, NFATC3, NOS3, NPPC, NRTN, NTF3, NTF4, NUB1, NUCB2, OSM, PADI2, PDCD1, PDGFC, PDP1, PGF, PIK3AP1, PLIN1, PLXDC1, PLXNA4, PON2, PPM1B, PPP1R9B, PRDX1, PRDX3, PRDX5, PRKAB1, PRKCQ, PRKRA, PSIP1, PSMA1, PTH1R, PTK7, PTN, PTPRJ, PVALB, PXN, RARRES1, RASA1, RASSF2, RCOR1, RIGI, RRM2B, S100A12, SERPINA9, SH2B3, SH2D1A, SIRT2, SIRT5, SIT1, SLAMF1, SMAD1, SPRY2, SRPK2, ST3GAL1, STAMBP, STC1, STX8, STXBP3, SULT1A1, TANK, TIGAR, TMPRSS15, TNF, TNFRSF11B, TNFRSF9, TNFSF11, TNFSF12, TNFSF14, TNNI3, TOP2B, TPSAB1, TRAF2, TREM1, TRIM21, TRIM5, TSLP, VASH1, VEGFA, WAS, YES1, ZBTB16
Column: mmc1.xlsx-Table_S1-Unnamed_0
Caption: levels of various inflammatory markers, including interleukin (IL)-1β, IL-10, and tumor necrosis factor (TNF) (**Table S1**)  Table S1Correlative Analyses of Immune Activation Phenotypes versus Soluble Factor Measurements in Acute COVID-19, Related to Figure 1 Pairwise correlations between phenotypically defined subpopulations of memory CD4+ and CD8+ T cells and the relative concentrations of various soluble factors in the peripheral blood of patients with acute COVID-19. ∗p < 0.05, ∗∗p < 0.01. Spearman rank correlation

Paper: PMC7427556
